Gene lists read by software from the paper's tables and supplementary files (Rummagene). Names were converted to human gene symbols, whatever the organism studied; row order is not kept.

Genes (6): LPAR4, LPAR5, LPAR1, GAPDH, LPAR2, LPAR3
Column: 41420_2023_Article_1706.nxml--Gene_name
Caption: The RNAeasy Mini kit (#74004; Qiagen, Hilden, Germany) was employed for RNA extraction from HEI-OC**1**  List of primer sequencesLPA1LPA2LPA3LPA4LPA5LPA6GAPDH

Paper: PMC10651903
